Paper: PMC9975214
Source: Rummagene, which extracts columns of genes from supplementary tables. Genes are given as human symbols even where the study used another organism, and not in the table's order.

Column: 41467_2023_36638_MOESM14_ESM.xlsx-Supplementary_Data_11-Gene_name
Caption: highest PPA. Across the five cardiac GWAS traits, we found that most credible sets (**11**)  Supplementary Data 11
Genes (173): CTSK, SLC45A4, RASL11A, SYTL1, R3HCC1L, ZNF638, PGP, FAM13B, SDK2, NOS3, RGS6, RBL2, SSBP4, MXRA7, USP34, SRRT, ABHD17C, KIZ, KIAA1755, VCL, MFHAS1, MYL12A, FLCN, CAMK2G, KANK2, PPP1R1C, WDR90, GTF2IRD1, FHL3, MAK16, SLC39A10, GGCX, CAPN12, OCIAD1, FKBP2, SGCD, SYNE2, LEMD2, SLC35D2, SIPA1L1, MLXIPL, PRKG1, POM121C, CTNNB1, PPM1K, MRPS27, PIK3R3, FBXO32, PCOLCE2, B3GNT7, SGSM3, ZFAND2A, NFE2L1, CDH13, DAZAP1, TBC1D23, RNF40, CASQ2, VPS29, SIRAL2, KLF12, EIF2AK4, AMPD3, TLN2, FAHD2A, TJP2, TBCB, WIPF1, GPSM1, RNF123, TRIOBP, TNS3, AGPAT1, DMPK, PPP3R1, CSNK2B, SLC25A26, ABR, PPP1R14B, CDYL2, TRPC4AP, CCT6A, PLN, B3GAT3, JAZF1, FES, ITGA9, ARPC1B, GNAO1, CRIP3, FNDC1, EEF1AKMT2, SND1, KDM1B, TMBIM6, LRP1, CEP68, MED19, CKB, ATP6V0D1, PGPEP1, ARL17B, SH3YL1, MLIP, TMEM258, STMP1, PHF13, ARHGAP42, RSRC2, THSD4, ADAMTS7, MAEA, JPH2, BRI3, SLC22A1, FGD6, IST1, ACTN2, TANC1, NPHP3, LACTB, CDK13, ATXN1, AKR1B1, CISD3, KIF13A, RPL13, WFIKKN1, CDC16, GNG11, NEK6, CAV1, GNB4, RAB11FIP3, CEP152, ADO, ZNG1A, S1PR2, UBE2I, NRBF2, USP36, HNRNPD, PSME4, ARVCF, MYH11, SPAAR, SLC20A2, MRPL35, TNS2, TCF21, TFEB, IGFBP3, MCL1, ATP1B1, C15orf40, RNF144B, LTBP3, TPM1, MN1, CALCRL, IDH2, RNF207, CBLN3, SETBP1, ARHGAP22, FNDC3B, EIF4E2, TMEM273, ILRUN, SPON1, GTPBP10, ADCK1, ITGB5

Column: 41467_2023_36638_MOESM10_ESM.xlsx-Supplementary_Data_7-Gene_name
Caption: PPA with at least one GWAS signal (PPA ≥ 0.8, Fig. 4, Supplementary Data **7**)  Supplementary Data 7
Genes (1318): EIF2B3, ATPAF2, CHRNB1, PTCD2, TBX18, FAM53B, HMOX2, TBC1D23, CCNE2, C17orf58, DOK7, ARMH1, CBX1, MRTFA, CYBRD1, SNX2, VTI1A, DDX17, ADH1C, NOB1, IFT46, TCTA, DLG4, PSMD6, RNF5, TFEB, ASB15, AP4M1, SLC39A13, RSRC2, TREX1, CDYL2, PHKG1, FERMT2, TMEM165, RAB40C, DVL2, PINX1, SLC4A7, CHID1, BAG6, ANKRD36C, JMJD1C, PHACTR1, ZBTB4, DCAF4, SCNN1D, HSPA1B, SHISA5, NOTCH4, ADH1B, RORA, MRPL20, IFT81, AKTIP, ATP2A2, RNF207, MAPT, POFUT3, SPC25, FAM178B, PSEN1, HSD17B12, ATXN7, CDH19, REEP2, MAPKAP1, AIG1, ACBD4, REEP1, SIPA1L1, PRKG1, PRXL2A, CBFA2T3, FAM228A, NFAT5, IGFBP3, GSS, COPZ2, CFDP1, JAG1, POMGNT1, ICMT, TJP2, CD151, ZBTB20, DLEC1, GTPBP10, CLCN6, BAG3, ZNF318, DDAH2, MAT2A, CREB5, ADH1A, DARS2, MET, MAL2, SPC24, CCDC181, PREX1, PAQR5, PBRM1, AKR1A1, STRN, ECE2, MAPK1, BTN3A1, UBE2I, RETREG3, NEIL2, PLEKHJ1, ADCK1, HAUS6, ENTPD6, PIK3R3, ADPGK, POLR2L, SEC31B, DERPC, SPAAR, RYK, ARHGAP22, COL27A1, CYTH1, PKIB, CCDC188, HIVEP2, MCM9, EDEM2, ZNF639, KIF1C, HSPA1A, PPP6C, CENPW, PFKM, NPR3, BMPR2, PLCXD2, ZDHHC5, TRIOBP, CLDN23, LNX1, INTS8, ADH4, LRIG1, GPSM1, PPIL1, PFKFB4, RABEPK, FKBP7, JCAD, FAM184A, TTC23, NKAPL, CARMIL1, C1orf21, MED31, TNRC6B, AKR1B1, PSMC3, EML1, BICC1, CMTR2, CLDN7, HFE, NRG1, TOM1L2, MECOM, SH3YL1, WDR48, FAM171B, SPON2, AMT, WASL, MAPK8IP3, HLA-DRA, TMBIM6, CTNNB1, CACNB3, BOP1, SDK2, ATP6V0A1, PIK3C2A, TRDN, HLA-F, LPIN3, DEGS2, JAZF1, CPTP, PLEKHA1, MRPS27, SENP2, PLVAP, C6orf89, RNF123, FOXJ3, TRIM4, USP36, SPECC1, KMT5A, CAPZA2, FZD9, MPPED2, SENP1, KLC1, THAP9, UBE2D3, ZBTB7B, RNF103-CHMP3, STMP1, TIE1, NASP, ACP1, PGPEP1, CARS2, ZCCHC2, WNT3, SMG6, MFF, NR3C1, KDM1B, MST1R, SHARPIN, WDR5B, PCCB, ZSCAN26, PDGFRA, ANKS3, CBLN3, KIZ, ZKSCAN1, BTBD1, C4B, ISYNA1, FAHD2A, LRRC34, FANCC, GNAO1, ACAD9, STAT3, PEX1, PMFBP1, LRP8, DDX5, PLCG1, MCRS1, MKLN1, TGM2, EPHB4, MRPL4, MBNL1, ATP5MK, EFS, CD55, SIX5, C2CD2, FIGN, POLE3, YAP1, KIF5B, CAV1, ALG10, FADS1, LTBP3, DNPEP, UNC45A, SMARCAD1, LOXL4, TNS2, PNO1, SORBS1, ACTN2, MTF1, CCDC30, POC5, SLC25A26, MIIP, PCOLCE2, LYPLAL1, DBF4B, DNAAF10, AGT, FKBP2, TMEM116, C3orf62, ANKRD36B, VANGL1, SRL, GTF2IRD2, ROM1, LHFPL2, REEP3, FGD5, CKS1B, STAB1, SPMIP6, STAU2, CD46, WDR7, CYP20A1, PLG, TANC1, CKB, ATP11A, ARNT, MAST2, RPL31, TRPC4, TMEM127, ABI2, MYL4, FAM174B, SLC20A2, HLA-C, LTBP4, ITIH1, ZNF800, PPFIA4, SLC45A4, DDB2, MTERF1, MMACHC, MSH5, PLD6, SWAP70, GNAI2, ZNF423, RABGAP1L, FNDC3B, CEP164, TNXB, ZSWIM5, PSMD5, RPS27L, ABHD12, SAPCD1, CHSY1, TMEM170A, CACNA1C, KDM3B, RBL2, JOSD1, XPO1, TSC22D4, TUBA1C, AKAP6, HEXIM1, SLC2A1, ALDH2, TP53, ZKSCAN3, MGLL, B3GAT3, P4HTM, LRRC69, UVSSA, CDH2, PBX3, SATB1, SLC7A8, ALDH1A2, YWHAE, ZBTB37, NEMP2, AS3MT, ACTR1A, DTL, TRIM39, RILPL2, CACNB2, HEXIM2, SF3B3, RNF213, LSM2, ATP2B1, MFHAS1, DNAJC16, TRIM66, ZSCAN31, RNF40, PPFIA3, ABT1, QSOX2, CALB2, SCN5A, TMEM253, MADD, SYTL1, GLYCTK, SLC9A5, CDH13, MORF4L1, NQO1, MRPL10, SUGCT, MUSTN1, MAN1A1, KAT2B, NSRP1, NAGLU, SPON1, SREK1IP1, DNMT1, PRSS16, NDE1, INTS11, BORCS5, LMCD1, COPS3, TPM1, ARHGEF40, BRI3, ATXN1, GPER1, IP6K2, ARHGAP42, MAPK10, CABCOCO1, FHL3, DMPK, NPEPPS, SMAD3, STEAP1, REC114, HSF2, SLC35E2B, TRIP10, FHOD3, PTPA, HHIPL1, TCF7L1, OSBPL9, FNDC1, TRAPPC9, ST14, SRFBP1, CHST12, NOX4, CHD2, EPS8L2, SIPA1L3, WHR1, FAM162A, PYGB, STX1B, FBXL17, EHMT2, ACHE, PLD3, UBXN2A, CXADR, FBXO38, CCHCR1, PRKAG2, SLC39A10, ZSCAN21, KANK2, SSBP4, HACL1, PKN2, TVP23C-CDRT4, KRIT1, R3HCC1L, GPAT2, GPN1, CDC25A, PAPLN, PKD2L2, DMWD, NEO1, PSME4, PPM1G, BMPR1B, TCF7L2, SETD6, SRRT, SLX4IP, MICB, SERPING1, MYOT, OSER1, H1-2, MAU2, AP3D1, STK25, FGGY, SETBP1, KLF12, MED21, CWF19L2, GAPVD1, HVCN1, MCF2L, RND2, NINL, TANGO2, USP8, ACP2, TRIM38, WT1, ACAD11, SPEGNB, TIAM2, AP3M1, ARL14EP, EFEMP1, TRIM27, ANKRD36, MINDY1, GAL3ST4, SP100, CBX6, INTS7, LRCH1, COLQ, COG2, KYAT3, EML3, JKAMP, RBM33, EEFSEC, PLB1, TBC1D8, PEX14, NAV2, FBN2, EIF4E2, ZNF641, DGAT1, CPZ, MXD3, MYO15A, TPGS2, MYH11, HP, GPR146, SFXN2, TAF2, SESTD1, MYH7B, ABO, GOLGA1, ARPC3, CILP2, CCNL2, GPATCH2, SPPL2A, FNBP4, AOPEP, CDKN1B, AGPAT4, PPP4R3B, PHLDB2, KLHL42, ITIH4, FLRT2, HLA-DQB1, PLCD3, UQCRH, TES, GIT2, CERT1, GSDME, PSPH, NREP, CISD3, NEK6, KANSL1, NGDN, POC1B, PPARGC1A, TRPM7, GATA2, ARIH2, TRIM73, ADAMTS15, FRS3, HOXD4, LY6G5C, GIGYF1, LRRC37A, KLF9, FILIP1, ZFAND2A, CAPN12, LACTB, ZSWIM8, PGBD1, GOLPH3L, C4A, SAP30L, CALCRL, EVL, NCAM1, APOB, ZFP91, TLCD5, AGER, OXSR1, ARHGAP12, ZNF219, COL4A1, C17orf100, PRPF6, ACAP3, STN1, MESD, RNF215, BBS4, ARHGEF12, RBM44, MTSS2, TCF19, ELN, BLTP3A, CLIP3, GNL3, TAF6, SLC27A6, GDF10, FAM228B, ARPC5, ANXA9, CCDC163, LY6G5B, LPL, PTPRJ, LIMA1, FMNL2, HSPA1L, OCIAD2, HGFAC, ABCA3, CLOCK, GPRC5B, ZFYVE21, YDJC, NAV1, APOLD1, NT5DC2, WDR12, RNF122, CDK13, ATP6V0D1, CAPN5, DSTYK, UQCC3, MALRD1, BAIAP2L1, ACADVL, ARHGAP15, APOM, VGLL4, ZDHHC8, FAF1, UHRF1, MCM7, CERS5, DENND4C, SLC22A17, AGPAT1, MYO5A, CTSK, KIF1B, MAP1B, ABHD16A, HIGD1B, SLC4A1AP, TKT, CASP7, SSPN, MLIP, PABPC4, HNRNPA0, TNFSF12-TNFSF13, VAMP8, RPP21, SGSM3, FBXO32, KHNYN, MED20, SPG7, SMIM19, GOPC, YES1, ELP5, ENSA, ATG7, DGLUCY, RBM6, TP53I11, SPEG, RNF4, RAB7A, CKAP5, PPP1R1C, ZMYND12, SGCD, PLD1, SEMA3A, NCKIPSD, PTPMT1, CEP68, FAM13B, COL15A1, SSBP3, AMPD3, ZSCAN23, UBA7, NDST2, PRDM11, SYT13, WFIKKN1, KPNA1, STAG3, BACE1, TRIM8, QRICH1, GHR, ATIC, DPH1, CELF1, FTO, TRIP6, CCDC13, TMEM44, TLN2, BMERB1, KDM6B, ARMC10, TRIM26, TTC28, SVEP1, GNG11, DNMBP, IGF2BP1, TRPC4AP, RAPH1, ARHGAP26, RGS3, FAM187A, BCL7C, NRBF2, CDC123, FOLH1, ATRIP, TXNDC5, ZNG1A, ATP1B2, MTCH1, EXOG, JPH2, DEK, ARHGAP23, ACYP2, RBMXL1, KPNB1, LMBR1L, ATP1B3, CCDC77, GDF7, CRAT, ABR, IL34, MICA, POLR1H, TBX2, TSPAN14, NAE1, GATAD2A, KLHL21, TBC1D5, MAP3K20, ITPRIPL1, APBB2, RAB11FIP3, TNFAIP8, HLA-B, PRDX1, TTI1, AFAP1, UQCC1, RBM5, LPXN, NID2, GPANK1, ADRA2B, TGFB1, COX14, SGIP1, SRP14, PLOD1, PCOLCE, PRKCA, ABCC8, GABBR1, GEM, FAM193A, TRIM59, NCR3LG1, IHO1, BABAM2, ARPC1B, SNX17, TEKT3, ZNF3, BORCS7, SRSF3, MEGF9, TEAD3, SFMBT1, CTSH, ERI1, BTN2A2, STRBP, ZFYVE1, HOMEZ, PLXDC2, MIDEAS, NMT1, PLEKHA7, NLGN2, EEF1AKMT2, SUN2, CPNE5, ANKRD65, SCAP, OCIAD1, SENP3, GAB2, SH2B3, TMEM91, ADO, ACTN4, C15orf40, TBKBP1, MPRIP, TSPAN4, SYNE2, NPNT, GGCX, NUP205, RGS7BP, TERF2, RASL11A, ITGAV, USP4, GNB1, PXYLP1, LBHD1, TAF1A, RIOK1, STEAP2, CFAP119, GOSR2, LMAN2L, S1PR2, FAM216A, SYNM, HEXA, VCL, SEMA3B, ZNF391, EFTUD2, ABCC9, BLZF1, EFCAB13, PRICKLE4, TBX20, MAPKAPK5, RAD54L2, USP45, CLDN12, C6orf47, MYL12A, GPR75, PLCE1, CMYA5, TCHP, VSNL1, RAB3IL1, GAB1, CARF, UBXN11, PRKD3, TBCB, GMPPB, TNFSF12, WDR90, NFIA, EIF2AK4, MRPL35, SORCS3, TOP1, DYNC1LI2, CDC14B, COMT, DYNLT5, NGF, DAG1, NPR1, TFB1M, APEH, ADK, BTN3A2, DCAKD, LRPAP1, AIDA, PMP22, ILRUN, SEMA4C, LST1, NFKBIL1, NOS3, EBF2, GMPR, ATXN1L, HOMER2, PSORS1C1, ZKSCAN8, SPDYA, MAK16, PSMG2, NDUFAF6, CCDC141, FLOT2, GPBP1L1, RFT1, CPEB2, RNF144B, ARL17B, HOXB7, COL6A3, NRIP1, ANKS1A, SPATS2L, TBL2, CASTOR1, CDC25C, ARID5B, PTCH1, NFATC1, ALG10B, PLEC, PRRX1, DEPTOR, RGS6, HLA-A, TMCC3, CCDC6, NTAN1, DNAJA3, MED19, FN1, KDM5A, NEK10, GCKR, PPT2, MED13L, MON1A, SNRPC, NIPSNAP2, SNTB2, DNAL4, WDR62, OSBPL6, ZNF322, CTSS, ZHX3, MAP9, IP6K1, UBTF, ZNF785, ZNF438, MTHFR, WDR6, TMA7, MFN1, MTA2, ANAPC7, RAB5A, POFUT4, SIRAL2, NAB1, LRP1, CCT6A, THBS2, DOCK3, EIF4A1, CHRNE, TBC1D32, COA8, FILIP1L, DIP2A, GALNT4, CRLF1, CAMK2G, PPP3R1, ZSCAN9, CDC16, AP2A2, PHF13, BTN3A3, ENO3, CREBL2, PILRB, CCDC71, ATF6B, MTCH2, NFE2L1, WWP2, RALGAPA1, DRC3, NUMBL, COL6A2, CCDC88B, AMH, CEP83, ADAM11, QTMAN, HACL2, FDFT1, PHACTR4, NICN1, IGF2R, INPP5A, ADAMTS7, FARP2, FADS2, PHLPP2, MFSD6, FER, MN1, SCGN, IST1, SNRNP70, L3HYPDH, SLC22A1, MIB2, LURAP1, OPRL1, DNAAF19, KCND3, CRK, PCGF2, ANO7, SERTAD2, PLXNC1, CDRT4, GFAP, PIDD1, MRPL23, INPP5B, PRRT1, THAP3, HERC1, C19orf47, LRRFIP1, CMSS1, CDK5RAP3, TGFBR3, FIRRM, ZEB2, SNF8, SMC4, NARS2, KCNJ11, ABHD17C, FES, ARVCF, BNIP1, STYX, ICA1L, DLC1, CRIP3, ZNF367, PPP1R14B, MOG, SVIL, CDK11B, MUC3A, TCTN1, GANAB, HOXD3, ZNF638, CRACR2B, NR1H3, STARD7, TOMM40, TMEM69, GJC1, UST, DEMA1, MIA3, KIAA1755, MAP2K2, GNB2, CCDC157, UFSP1, PPM1K, PLN, FGF11, RGS19, CLEC18A, TCEA2, PPP1CC, WFS1, MIX23, MIA2, CHLSN, MAEA, SPI1, FAM53C, TNNT3, DTX3L, PCM1, MYO5C, PNPO, DDX39B, RGL3, TECPR1, CDH11, NDUFA13, PDLIM5, HSD3B7, RNF220, DXO, CEP152, APOC1, TRIM33, TSHZ3, RPL10A, KLHL29, NMRAL1, RIN2, ANKRD11, WIPF1, SUFU, CLMP, SCAI, UBAP1, TCF21, DCBLD1, NSF, SH3TC2, PPFIA2, CPXM1, COL4A3, MST1, CTDNEP1, SLC35D2, BMP8A, NEBL, TFPI, ARL17A, ITGA9, LSP1, NUP160, CAV2, MYH6, STEAP1B, CSNK1G3, MCL1, SHBG, METAP1, CBY1, C1orf167, SYMPK, KCNQ5, CTBP1, WNT2B, TMEM273, GNB4, KCNH2, MXRA7, CACNA1H, TMEM52, METTL27, FGD6, ADGRV1, HLA-DRB5, ZBTB26, MYO1C, GTF2IRD1, COL2A1, SUMF2, PREP, RNF43, FAAH, TTI2, KIF13A, APOE, THSD4, PTEN, CALHM2, ZSCAN12, LRCH4, PRPF40B, TAP2, ARHGAP32, DVL1, NTMT2, CSNK2B, TMEM258, VARS2, GLTP, HERC4, PEPD, MED8, HDLBP, ATP1B1, UBXN1, USP34, BTN2A1, CFAP69, PDPR, SH3PXD2A, UTP4, RPS13, TBX15, ITGB5, NT5C2, NOC3L, SCFD2, MRPL33, ENPEP, PIGQ, HMGN4, HABP4, COMMD7, DALRD3, LGALS7B, ZFHX3, LEMD2, CSTPP1, RPL13, PLEKHM2, ULK4, PARP9, PDXDC1, ACAA1, AGAP5, SMC6, SNX11, B3GNT7, CNPY4, DDX19B, CDKN2A, MAP3K10, TRANK1, GJA1, RPL22, STARD3, CELSR2, RPN1, UPF3A, MRC2, DNAJC5G, VAC14, FRMD4B, TEX264, BCKDHA, NADK, LTBP1, OSBPL7, SF3A3, DCUN1D4, LDAH, RNF103, VPS29, SLC12A9, GATAD1, HECTD4, MAPKAPK3, BCAR3, SYNPO2L, HNRNPD, CASQ2, TESK2, POM121C, TNS3, NME7, FLCN, CYP51A1, NPHP3, SND1, DPH6, ARMC9, UFL1, MXRA8, ACAD10, PRRC2A, NECTIN2, NUCB2, PRR33, PCNT, HIC1, LRRC37A2, INSR, FURIN, PGP, ZFPM2, ERLEC1, RERG, DAZAP1, KDELR3, IDH2, CERS2, HLA-DQA1, FLI1, AARS1, MLXIPL, TRAK1, CEP120, SKIC2, PNPT1, RYR2
